Paper: PMC10189134
Source: Rummagene, which extracts columns of genes from supplementary tables. Genes are given as human symbols even where the study used another organism, and not in the table's order.

Column: Table_4.xls-DEG_DOWN-gene_name
Caption: set of metabolism-related genes were positively regulated by FDXR ( Supplementary Figure 1C ; **Supplementary Table 4**)  Click here for additional data file
Genes (67): ABAT ATP11A ATP11B CA8 CALCR CASP7 CBFB CEMIP2 COL12A1 CPT1A DCTN6 DGKE EGF FECH FOLR1 GALC GALNT10 GATA4 GCH1 H1-2 H1-5 HCCS ID1 IGFBP4 KCNH1 LIPH LRP8 MANBA NDN NFE2L3 NPY1R NSD1 NT5E OAS1 OAS3 PAPSS2 PDE8B PDK4 PHF10 PIGB PLA2G4A PLSCR1 PMAIP1 PRKAA2 PRMT3 PTGES PYGL RBBP8 RRM1 RRM2B RRN3 SAA2 SETBP1 SGPL1 SLC22A5 SLC6A11 SMARCD2 SSX1 STAT1 STC1 SULF1 SYN1 TNF TYMS UNG USP18 VDAC1

Column: Table_5.xlsx-DEG_DOWN_Fatty_acid_metabolic_p-gene_name
Caption: (52), was significantly decreased by FDXR KD in T47D lines ( Figure 1D ; **Supplementary Table 5**)  Click here for additional data file
Genes (22): ABHD3 ACOT4 ACOT6 ACSM2A C3 CPT1A CYP4Z1 ELOVL2 HSD17B12 IRS1 LIPH MGLL PDK4 PLA2G4A PPARGC1A PRKAA2 PRKAB2 PRKAG2 PRKAR2B PTGES PTGR2 SGPL1
